Source: Rummagene, which extracts columns of genes from supplementary tables. Genes are given as human symbols even where the study used another organism, and not in the table's order.

Genes (21): PKD2L1 TRPM7 TRPC5 TRPV5 PKD1 TRPC4 MCOLN3 TRPC6 TRPM8 TRPV4 P2RX3 PKD2 MCOLN1 TRPA1 TRPV3 TRPV1 TRPM2 TRPV6 TRPM4 TRPC3 TRPV2
Column: elife-58660-fig2-data1.xlsx-Used-Protein_name
Caption: of those structures that were resolved to effective resolutions of 5 Å or better (**Figure 2—source data 1**)  Master TRP channel list

Genes (19): TRPC4 TRPV2 MCOLN3 TRPM4 TRPM8 TRPC5 TRPV5 TRPM2 MCOLN1 TRPA1 TRPM7 TRPC6 PKD1 TRPC3 TRPV3 TRPV6 PKD2 TRPV4 TRPV1
Column: elife-58660-fig3-data2.csv--protein; elife-58660-fig4-data1.csv--protein; elife-58660-fig10-data1.csv--protein
Caption: Data file for minimum SF and S6 radii scatterplot

Paper: PMC7431192
